Paper: PMC11793774 (part 12 of 25)
Gene lists read by software from the paper's tables and supplementary files (Rummagene). Names were converted to human gene symbols, whatever the organism studied; row order is not kept.

Column: ppat.1012456.s006.xlsx-Mast-Unnamed_0
Genes (1913): SNRPA, ARHGAP6, SLIRP, GABARAPL2, ALDH1A1, DAD1, RAB9B, MED23, SUB1, DCP2, NDEL1, ATG16L2, SNRPD3, TMCC2, OSBP, AKR1A1, NDUFS8, CLDN1, SIK3, SDF2L1, CMTM6, FNIP2, PHAX, UBE2J2, MOB4, PRKCB, PLEC, TNFRSF10A, CENPC, USP37, FOS, MRPL49, TM2D1, DENND5A, PLXNA2, ARL1, NFU1, GLUL, MAPKAPK2, IFT25, ATM, ZFR, DENND2D, SFXN4, JPT2, ARHGAP17, PSMB6, ORMDL1, PLEK, NAGK, ZNF43, RGS5, SURF4, ARHGAP30, PTPA, POLE4, TAF4B, PLCB2, FBXO8, NISCH, POFUT3, HSPA13, TUT4, CAMLG, TMEM41B, PHACTR2, TPST2, PWP1, RPS26, CALR, TMA7, CLEC12A, DDX17, LARGE1, FTL, KLF13, CCT4, MTSS1, IL33R, RIPOR1, RYBP, UTY, ASCC3, MITD1, ALOX5, PDE3A, KIF16B, SMC6, BMP2K, ZNF706, HIPK1, CMC1, EED, LAIR1, CNPY3, TSPAN14, AKT1, RSU1, DIAPH1, TANK, TMBIM1, LIX1L, POLD4, RNF19A, KRIT1, SSR1, HARS1, VPS72, ZNF189, ATRNL1, RHOA, CHD3, OPA1, PLAU, MTA1, TMEM107, CDKN2AIP, DBNL, KIF3A, GLRX2, INPPL1, LLPH, ENO1, SEC16A, CYTIP, EIF3E, ARHGEF12, RAN, NFKBIE, UBE2B, MCUR1, RHEB, SPATS2, ATF4, CCDC25, YWHAZ, CD83, TRAF3, ARL5B, CD38, SEPTIN10, LAPTM5, PRELID1, TRH, STAT3, THOC2, TMEM219, ITGA5, GAPDH, GDI2, ENSA, ZEB2, METTL14, ZFPM2, ANO1, LDB2, MTREX, CEBPB, CCDC82, TPM1, FKBP1A, RAB22A, DNAJC21, CEP128, TBC1D2, UQCC5, CLTB, RPA3, RNF150, ASF1A, APPL1, USP36, GNG5, SF3B1, TRUB2, RASSF2, MTMR10, TUBB, PTPRB, EMID1, PMP22, ADAM9, HIVEP1, DGAT1, LMO4, ZNFX1, METAP2, CEBPZ, EHD1, AIMP1, EGLN1, MON2, ADA, PSMD5, TUBB6, MVB12B, ARPC5L, FAM107B, PVRIG, MED29, SLC38A12, SLC39A11, FANCM, TSPYL1, ITM2B, IGBP1, PDAP1, PAIP1, ISCA1, UBE2H, CMTR1, ATF7, TMEM64, COMMD3, SERF2, ARHGAP12, JUND, NDUFB2, RAD23B, TNIK, PCF11, CRAT, KIAA0586, PACS1, CYTH2, ATP5PD, FTO, RPN1, RABAC1, SYK, GNAI3, RELL1, TRIM27, ZHX3, LAP3, MTCH1, NSRP1, RGL1, MX1, ZMAT2, DDX56, SPAG1, PCBD1, IL1RAP, IRF9, SHISA5, NCOR2, HECTD4, NOS1AP, EFHD2, ADIRF, DMAC1, UBAP1, ID2, CASP3, MED13L, CTNNB1, DPY19L2, FAM133B, MTHFD2, TMEM150C, MLLT6, CLASP2, CD52, WDR74, TNIP2, CALM3, DEGS1, RBM25, ARHGAP10, UBE3A, SHISA6, ACSL4, TSC22D2, VCL, PAG1, PUF60, RPS5, SINHCAF, NDUFS4, LAMTOR4, MGAT1, EIF3G, MRPS18B, SSR2, KLHL6, ANKLE2, RPS6KA3, TMSB10, XBP1, NEK1, ROBO2, CD82, SRSF2, ADAR, EIF2B1, GARS1, ZFP36L2, SBF2, USP7, GRAMD1A, RUNX1, H2AJ, GSK3B, ADRB2, TMEM258, MIF, ZGPAT, TVP23B, MYO1G, NMD3, VPS41, BRAF, NDUFV1, UPF3B, JUNB, ATP6V0E1, BLOC1S4, VPS13D, ACADVL, H2AC6, GFI1B, BTF3, RALGAPA1, COQ6, KRCC1, GLO1, ATP5MJ, CHPT1, POLR2F, PILRA, SMURF2, NAALADL2, BST2, SLC25A3, ACADSB, TRAF1, NPC2, P2RX1, RAB20, SYNGR1, SENP5, BAZ1A, FBXL4, WDR20, EFCC1, ERP44, RPS13, SRPK2, WDR82, MADD, RNF216, FCRL3, CFAP20, ESYT2, RPL10A, PSME1, NUP58, PDZD8, SYNGAP1, ACYP2, HSPD1, TAGAP, NFKBIA, CENPS-CORT, LTN1, ARL6IP4, JAK2, CUL3, THUMPD2, ZSWIM4, IL17RA, CABIN1, RUVBL2, ATP6V0A1, CEP295, CDKN2D, HIPK3, VPS13A, SREBF2, R3HCC1L, RAC2, GALC, TRIM8, SSBP2, NEDD9, KDELR1, ISG15, RBAK, MYDGF, SLC25A38, MAP4K4, SSBP4, ITPKB, TNFRSF8, NFKB2, GSPT1, STK39, CALCRL, NDRG2, CDK17, RPL7, TBL1X, SIK2, SPRYD7, IQGAP1, HOOK3, IRF1, CTBP1, CCDC91, CBR1, SMC3, TP53I13, CPLANE1, SLC45A3, MAFF, DGUOK, TRNT1, METTL9, ANGEL2, PNKD, FANCC, NDUFA6, MOGS, TRABD, GPR107, UBA7, EDEM3, STARD7, ACSBG1, ATP6V0A2, STRAP, IL13, ATXN1, EXOC6, ACD, RNF145, SEC62, ACTR2, FRMD4B, NENF, DTD1, STYXL1, STX7, CSGALNACT2, MFN1, GLIPR1L2, CAST, COQ4, S100A4, AAK1, KLF3, SPCS3, MTHFD1, RNF152, RLIM, IDUA, RASSF5, FCER1A, HERPUD2, ST7, CD274, PEBP1, SNAPC5, CFD, DNAJB9, TBL1XR1, TSEN54, GTF2B, SPTBN1, PPP1R35, GAPVD1, ATOX1, RCSD1, SLC24A3, REEP3, ACIN1, SYNGR2, SRM, VPS54, PHC3, SYPL1, STK25, SNX6, IFT88, GYG1, ZNF217, RHOB, ARFGAP3, RNF169, CLEC16A, MT-ND4, MAMLD1, SFTPC, PAK2, ALKBH7, PSMA6, TTC23L, KAT7, SPTSSA, ARRDC1, TRAK1, PPIB, NMI, GSTP1, IKBKB, AP1S3, TAF10, RNF138, GRK2, HACD4, RHEX, ANKRD33B, RAB11B, P4HA1, EGFL7, SDHB, ARIH1, OXA1L, ATP8B4, B3GNT2, SLCO3A1, MAP2K1, TM9SF2, CDKN1C, TACC1, SLC9A7, SCFD2, PPP1CB, FKBP3, MXD4, CD58, PDCD10, PRKDC, HTATSF1, ADD1, HADH, BCCIP, ETNK1, EVPL, ECE1, TNIP1, MCFD2, UBASH3B, UBA52, PSMD8, PPP2R2D, SYNE3, TFDP2, G2E3, UBE2E1, HMGCS1, PLAT, DDX3Y, FERMT2, PCYOX1, MBTD1, LTV1, QKI, SSBP1, NDUFA1, CCNH, PTK2, YWHAB, GUK1, HDC, WARS2, NONO, SEC11C, NTRK1, FCRL5, SLBP, NFATC1, WHRN, PIK3R4, NAF1, RPS9, MAPK3, AP2A1, CD74, PPP1R9B, UBA3, NR4A3, ELMO1, ASAP1, CUTA, PER3, PURB, SPARC, INHBA, RABEP1, COX4I1, UBR2, NDUFAB1, KLF4, ERGIC2, H2AC20, CEP85, PAOX, PSMD6, ELL2, TWF2, CD48, PKIA, DNAJC1, CSNK2A1, AKAP10, GALNT2, TNS3, PTK2B, FAR2, ATP5MG, UBE2S, HCST, CHCHD7, CTTNBP2, SH2B3, DEPTOR, ICAM1, ARHGAP25, PDE4A, KANK2, HMOX2, OSER1, FAU, RAF1, HSPH1, AASDHPPT, PURA, CRYZ, RAB5B, CTSZ, EBNA1BP2, PRMT3, BIRC2, CELF1, LAMTOR1, HUWE1, RCOR3, DOK7, ARID1A, ENPP3, CFL1, BMPR2, JUN, C10orf143, NELL1, OXR1, GLS, SLC36A1, WASHC3, APMAP, EMILIN2, YTHDC1, PPT1, PSME4, MDM2, CAMK1D, CBX3, SNAP23, RPS8, PPP2R1B, RILPL1, ATF2, TUBB2B, CST3, CIZ1, ATP5MC1, CTSD, YWHAG, DDX39B, OSTM1, SF3B2, RRAS, PRDM8, PHIP, BASP1, CIAO2B, DBI, SPG11, CCNYL1, TNFRSF12A, MT-CYB, FER, IFFO2, ENPP4, EVI5L, DDX18, GSTM4, EBAG9, SNRPB2, CHD7, CBLB, RPL8, NCBP2, PSMG2, TMEM59L, ODF2, CFAP36, ANXA6, DENND4A, EIF3K, PYURF, EXT1, CLIP4, ANKRD17, DENND10, ROCK2, BTG1, ADPRH, PTAFR, UTRN, OTUD1, HRH4, CCND3, H2AZ1, SKIL, PRKCZ, RPS7, SERTAD3, UBQLN1, PNN, ROCK1, KRT23, ESYT1, PEPD, MRPL33, FBXL5, TPP1, TRIM22, LSM2, UBL5, RPS20, PLEKHA5, OPA3, AKAP9, MED25, KPNB1, CEP290, SIL1, GRK3, TIMP1, TMEM185B, RSL1D1, ATP11A, NGRN, TRAPPC2L, LRRFIP1, COBLL1, PSMB5, RBM17, LEO1, RABGAP1, MARK4, ACSL1, RELCH, KIAA1143, FOXN2, FAM156A, SSNA1, PSMD7, ACOT13, TPSD1, NELFA, DNAJB4, KRT10, MAP2K2, PPP1R10, TRAF6, IL18R1, PLIN2, DCTPP1, ASL, FCGR2B, PLAAT3, LRPPRC, CFAP97, FBXL17, ALG8, MGAT4A, TTC17, ABCA1, OST4, IER3, NOP58, UBXN6, BABAM2, BUB3, NR1H2, NDUFB4, NR3C1, ANKRD44, SF1, ZFP36L1, SPATA6, WTAP, TMEM183A, TDRD7, PTGS2, PIKFYVE, WDR13, GPHRA, BCL2L1, FUOM, SCP2, PARP12, SLC2A6, DNM1L, PRG3, MAPRE1, TMEM50A, PRRC2B, UBE2N, FAF1, PLEKHA6, CCPG1, MAPK14, TSR2, NUMB, MBNL2, PTOV1, ZNF331, EMC4, OLR1, HSP90B1, GPALPP1, PISD, CARD9, HEG1, TIPE1, ZDBF2, BLCAP, EVI5, ANKRA2, NAA15, FKBP8, CCL5, ADCYAP1, DOCK10, CPNE3, COPZ2, FOSL2, MRPS23, ARL2BP, POLE3, NIPSNAP2, PTPMT1, SGPL1, IPO11, RCL1, RBBP8, CLNS1A, STIM1, DPH2, MMP2, PSMA7, PSMD1, LARP4B, CREG1, POLK, MANBA, TRMT10C, CCDC88A, LIN7C, ACTB, PUM2, VSIR, DAP, RASA1, CDC14B, WDR33, STK40, SARS1, SF3A1, MLF2, RAPGEF1, GRN, TNS1, ADCY3, EPB41L1, RNF126, RTF1, LCMT1, CD44, EIF5B, SKIC3, PSMD4, SNTB1, ADIPOR1, TAPBP, BACH1, RUNX2, KLRG1, TP53INP1, SNX3, ZXDC, LSM14A, APOE, OTUD7B, TANGO6, PHF3, ATF3, PKIG, TSPYL2, PSMF1, PRSS53, KDM1B, AMACR, TMBIM6, MAP3K11, TPCN1, ATP5F1E, MICB, MGMT, FXYD5, RALY, CD63, SYNCRIP, PAQR3, YTHDF2, GLMP, ARMH3, TP53RK, DDB2, RBBP6, HS2ST1, ZNF207, MLLT10, FUCA2, TLK1, ERO1B, TENT5A, ENTPD4, MRPS26, VDAC1, DHRS7, ANXA7, CLIC1, MAGED2, TRIM5, CLPX, GMFG, TMEM165, TMEM126A, NR2C2, VWA5A, PIK3C2B, TPM4, MRPL34, TASOR, RAB31, PIM3, PTGER3, NSUN6, LIMS1, XIAP, PUM3, ATP2A2, H1-10, DNAJB1, HERPUD1, ANKRD24, ASPH, ARHGAP24, OSM, TET3, PAM, ZNF410, TSC22D3, BTBD7, BABAM1, ABCC1, NOM1, PLCG2, IGFLR1, PHLPP1, DAPK1, IDE, PPP1R12B, HELQ, LNPK, PROS1, SKP1, NOL7, BCL2L11, NFAT5, MAPK6, MDH1, ANKRD28, PDK4, SNX13, SERINC5, TP53BP1, DIDO1, DESI1, ZNF37A, NDUFB10, RAB2A, MYL6, ATP13A3, PTTG1IP, GCSAML, ANO6, NFE2L2, NPM1, SLC25A37, ESF1, PDGFRA, CASS4, TBPL1, OSBPL9, MTO1, PRRC2C, CAMK2G, XRN1, GPCPD1, SBDS, RMP64, GBE1, ROMO1, NKTR, GSTM3, SMIM1, ACOX1, SLF2, PAN2, ZCRB1, THOC1, TUBA8, PHF20L1, ELOA, DESI2, CD69, COMMD10, PNMA1, TBC1D9B, TMF1, DYNLT1, MAP3K2, ZFHX3, HMGB1, TMEM59, UPF3A, KANSL3, IFI6, MCU, EIF4H, SLC50A1, PARP14, THYN1, ATP1B3, GNL1, RAB6A, BAIAP2, SLC2A3, PDE8A, TP53BP2, EIF1AX, LRRC75B, CARD19, TNFRSF10B, EIF4EBP3, CMBL, SLC44A2, SMYD2, PARP2, FAM241A, TMEM154, NAA20, CNKSR3, RNF115, JOSD1, RTN4, PDCD5, NDUFC2, DCAF6, PACC1, HAT1, THUMPD1, UCHL5, JPT1, EPAS1, SIAH1, DDX50, DHX29, VCPIP1, SCARF2, AARS1, MYL12B, PDLIM1, H1-2, SGMS1, RIPK2, ST13, PLXNC1, AFG3L2, PRKCE, TASOR2, EEF1G, MAGI3, MINK1, FKBP4, BCL7C, EEF1A1, RBM8A, CRIP1, ATP5PO, BEX4, THAP12, CNST, SGK1, DHX36, AHNAK2, HNRNPDL, SH3BP2, SMS, PGBD5, SZRD1, HARS2, HIF1A, HSPA5, CDC5L, SCLT1, SGSM2, ETV3, TXN2, BAX, PPCS, NSMCE1, AGAP1, SLC38A9, ZNF407, GPATCH11, NEK7, TIAL1, DDX27, SLC25A30, EFNB2, PARK7, DISP1, PI4K2A, CNN3, ZC3H12A, USP16, H1-3, VMP1, LBR, FLI1, AGO2, CCT7, SCAND1, SERPINB1, LDLRAD4, COPS2, MAP4K5, PRPF6, SPECC1, BIRC6, PSMB7, RGCC, MTFR1L, SNRPD1, MT-CO3, SDF2, SH3GL1, ATIC, MICU1, KDM1A, GATAD2B, RNFT1, KCNQ1, MRPS9, RASSF3, UQCRC2, R3HDM1, MAP3K14, CHST12, IKZF3, SMAD7, LPCAT3, ATP5F1B, B3GALNT2, HNRNPC, TOMM70, CD84, MAPK1, CAPG, FRG1, PTAR1, LPXN, TLK2, COX7A2, LMBR1L, IFT80, TMEM256, CKS2, NDUFV2, CDK5RAP2, CRBN, SSRP1, STAT1, LRPAP1, CAPN2, CSNK2A2, COMMD1, ALCAM, ENY2, RBPMS, NAAA, TBC1D24, CREB3, EEF2K, FOXK2, SPATS2L, CTNNAL1, SLC25A43, B4GALT5, NAMPT, ABHD5, SNX29, PFKFB3, RWDD1, ARHGEF10, STT3A, EPDR1, ZNF592, MT-ATP8, VMO1, SAE1, CXXC5, CDC37L1, MRGBP, WIPF1, AQR, LAMTOR5, CAV1, ZHX2, CYSTM1, IL7, FAM204A, GZF1, OCIAD1, CDK8, TMEM45A, EIF3L, DDX3X, DNLZ, IFIT2, NDC1, SRRM1, NDUFA8, NIBAN1, ALPK1, D2HGDH, UQCRQ, H2AZ2, SORBS1, NDUFS3, FGGY, MMD, ELAVL1, LFNG, MANF, STAB1, TAF13, RGS13, PFKP, FBXO33, TMX4, PDIA3, HAGH, LPIN1, TRIB2, USP25, ZBTB11, EXOSC4, PRRC2A, SUPT3H, SENP2, RO60, SAMD12, MRPS18C, VPS28, RBM5, PTPN22, SELENOK, GCC2, NRDC, ERGIC1, CRPPA, RSL24D1, GLRX, RNF144A, RNMT, ATP6V1B2, HHIPL1, RTN4IP1, RACK1, PARP1, ELOVL6, YPEL5, EYA3, SP3, PMM2, RRP15, PPP1CA, RSRP1, ERLEC1, GCN1, NME7, LZTR1, LCP1, TMEM164, RAB6B, TAOK3, ZYX, MDM4, GTF2A2, NR4A1, TMEM176B, GRB2, MARCKSL1, SNX17, MIEN1, H1-4, ZSWIM6, CDC27, PTPDC1, NOTCH2, COPE, ANKRD11, CDKN2C, EEIG2, ZNF451, NAA38, MGST3, FAM177A1, IL5RA, CDH23, GTPBP8, PAFAH1B1, RFFL, RBMS1, GTF2I, GRHL1, CUL4A, MT1E, CPEB2, GTF3A, REST, NOL4L, COPB1, PSIP1, FBRS, ERCC6, DDIT4, FOXN3, ZBTB1, NCAPH, BAG3, MTHFD1L, GABARAP, CCNG1, PRXL2A, SIN3A, ACTR3, ZBTB16, FERMT3, LRRC41, ANXA4, MPHOSPH8, CREBL2, ACAP2, CUL2, UBE2V1, AMD1, HNRNPR, PIP5K1A, NFATC2, PRPF31, MMP25, PSMB9, LYZ, LNX2, PYGL, NAV1, LAX1, IL4R, DYNLRB1, AMDHD1, TNPO3, GALNT3, YIF1B, TSC22D4, MRPS25, SELENOF, CUX1, TRPS1, COX19, MAGEH1, FAM76B, SUMO3, CPEB4, NECAP2, KDM2A, NDFIP2, CREM, TM6SF1, EMC10, RLF, GSE1, PAPSS2, DYNLT3, ELF2, RB1, GPHN, SEC61A1, EIF4G1, IRAG2, TRAPPC10, UBAP2, EEF2, SRGN, SIN3B, TMEM60, PMAIP1, PRKAG2, SNRPG, NECAP1, MIGA1, SNF8, TRAF3IP3, DDRGK1, POLR2I, AP2B1, CD151, NUFIP1, RAB8A, NRBP1, RPS23, SLFN13, SRGAP2, RAB32, ITPR2, CPD, MAGT1, GMDS, TOMM20, DNAJA1, PSMG1, CACYBP, RALB, IMPA1, HINT3, DENND4C, RBKS, BCL10, ANXA11, WBP1, JARID2, BSCL2, DOCK9, ST3GAL5, FYRD1, GPX4, AGA, SCML4, INPP4B, SAT1, SFRP4, ITGAV, FBXW2, CLINT1, BECN1, GGA3, ABHD16A, COPS6, ABHD3, RAB21, MLPH, COX8A, DLC1, FIG4, NDUFS6, SMCO4, SAV1, ITPR1, SAT2, ZFAND3, ARRB2, SMIM19, HPRT1, VEGFA, ZNF292, CASK, SMARCE1, HINT2, PFDN5, HPS4, MBP, ATP6V1E1, SLC43A3, ATF6B, STX17, ELK3, LILRA3, DCXR, CYCS, CLIC4, SMARCA4, CTBP2, SLC12A7, PRDM2, CARHSP1, PLK3, NUP54, TRIM33, SF3B6, LSG1, RNF7, GFM1, CDC14A, KBTBD2, CIAO2A, PXK, WASF2, C1GALT1, EHBP1, AGER, CNBP, ADNP, DHX9, ITGA4, KCNH2, SNX5, AHI1, PRKN, RPL13, RIF1, TXNL1, ETV6, IL5, DPM2, DAZAP2, MRPL23, NDUFA9, GATAD2A, MKKS, PIP4K2B, ACAA2, GPBP1, ATG13, GNG4, IFT57, TPI1, THAP5, KARS1, SLC11A2, MPST, SBNO1, RNF146, NR4A2, RBM23, INPP5D, PHF21A, KRTCAP2, HS3ST1, PRXL2C, CERS4, CASP1, PPIG, BPNT2, SERGEF, CFLAR, ZNF654, ANKRD42, MSH3, SNRNP40, AFDN, DHRS1, FNBP1, REEP5, MAP2K5, DNM2, KAT2B, SEC13, SOD1, POLR1H, EDARADD, SMCHD1, LYL1, DPH1, COX5B, TSPAN31, HIRA, CSPP1, HTT, PRDX5, DDIT3, GPR137B, CEPT1, SNAPIN, DPF2, DCTD, MRPS30, BAZ2B, SEPTIN11, PLCD4, NDUFA2, ERH, ASTN2, BCL3, SYNRG, IFNGR1, GADD45A, ARPC3, TEP1, ACER3, MRPS17, SLC25A24, POLR3K, SYN2, CRYL1, PTBP2, ATG3, LIF, PRPS2, MAP3K4, CDK19, STMP1, CPNE1, ING5, YTHDC2, COX7B, CORO1A, NDUFB11, BATF, TLE2, HADHA, DSTN, YIF1A, MT-ND3, LAPTM4A, SNU13, FBN2, BLM, FTH1, CAVIN2, TOX4, EIF3A, SKAP1, ILF3, MITF, LDLR, NF1, FGL2, RNF181, ZNHIT3, BAG6, SOCS3, LSM12, USP30, MILR1, MECP2, OXSR1, HADHB, HMGA1, FGFR1, ATP5F1D, STT3B, NXF1, CNRIP1, CYTH3, UBE2Q2, RETREG2, MPC2, NFKBID, SYAP1, GMPS, ACE, PGAP1, WDR45B, PLEKHG2, UBE2L6, S100A10, PLAAT4, CLIP2, NDUFB8, TBC1D2B, ABI1, HPGD, FRS2, SRP14, RRAGD, OGFOD3, SIPA1L2, RPL9, TTLL5, SLC35H1, ULK4, TASP1, SRSF5, DTNBP1, VEZF1, MIIP, ETV5, RNASE1, YBX1, TOM1, WSB1, IL15RA, KMT2E, TLCD4, HEXB, C1D, USPL1, ATOSA, HDHD2, ALPK2, MRPS12, SRI, CCND1, CSDE1, SPCS2, HIPK2, UCHL3, IPO9, MIS18BP1, FKBP2, RFX3, FUBP3, DDX23, SOS1, TESK2, LSM5, MED21, EXT2, TMEM230, ANKRD12, ALAS1, CD300C, PEAK1, KIFC1, GRIPAP1, AGPS, WAPL, MT-ND6, DRC8, OS9, PPP2R2A, N4BP2L2, ZCCHC17, UFC1, IL2RA, PGGT1B, CTNNA1, DHPS, SYTL3, PRKCA, MRPL17, BIN3, TBC1D25, GNG11, COX5A, HS6ST1, GATAD1, SHARPIN, ALS2, PNPLA8, AKIP1, SAMSN1, PFDN2, HOMER1, ADGRE2, SRSF1, LAMP1, GNPNAT1, NFYA, ABCC4, ACLY, DDX46, URGCP, MROH1, KIZ, BIRC3, CCNT1, SYT16, G3BP2, FCER1G, MLH3, VAV1, COX6B1, CTCF, RRAGA, ABRAXAS2, HEBP2, NDUFAF3, ASNSD1, RHBDD2, KIAA0930, LARP7, PLA2G4B, BRD9, S100A6, ZNF524, HPS1, DNAJB2, ARHGAP32, TMEM14B, COX6C, RRP1B, EHD4, EIF4EBP2, EID1, ADSS2, STRN, USP24, LENG8, ATXN7L3B, SPCS1, ZNF276, HERC3, CDK6, RPRD2, SPAG9, CIAO1, LZIC, TAB3, ELP1, SNAPC1, LGALS3, RPL27, NCOA1, HSPA14, MTCL1, LSM10, INKA1, MT2A, PAIP2, GORASP1, AIP, EP300, ANKRD27, POLR3GL, ATP2C1, DDAH2, RASGEF1B, AFF1, EIF3J, BCAS2, COPS7A, RPL5, GPR65, TINF2, KDSR, RPL36AL, WDFY1, HSD17B10, CLK1, COQ10B, TGFBR1, VAMP8, ASH1L, UNC50, SLC39A6, PAXBP1, ELOVL5, RPL23A, KLF2, GATD3, EWSR1, MAML3, TESC, N4BP2L1, THAP2, GANAB, RALBP1, RCOR1, TNFRSF1B, GADD45B, NDUFB3, BCORL1, NFKB1, SNX15, RAPGEF2, B2M, DTD2, RNF103, CLCN3, AMN1, TBCC, KALRN, FAF2, FHOD1, RNF187, CMPK1, CEP250, CCNI, GTF2H1, XYLT1, PHACTR4, CHCHD2, FARP2, MARK2, AHCY, CDS2, REL, DLST, SMPD1, DENND6A, NOP16, PHACTR1, ITGAE

Column: ppat.1012456.s006.xlsx-Myofibroblast-Unnamed_0
Genes (193): JUN, THBS2, PAMR1, PF4V1, NME3, NFKB1, RNASE1, PSMB9, ABCC4, MT-ATP8, HELB, CD74, DOCK5, SFRP1, MT-ND4L, RPL22L1, BGN, MARCKSL1, TMEM176B, GADD45A, KLF10, GBP3, RFX2, JUNB, TNC, MGP, MOB4, H2AX, IER3, HTRA1, C11orf96, SEMA3B, SERTAD1, NFIL3, FNDC1, MMP2, JUND, SAT1, C1R, RPS20, SRSF7, SRP14, CLU, ZFP36L1, NR4A3, LHFPL2, ACTA2, SKIL, IFI27, ALDH1A1, FOSB, PRELP, RPL37A, SFTPC, TGFBI, SRPX, CEBPB, S100A6, CFH, ANGPT1, NR4A1, PSMB8, C1QTNF5, CTSF, RGS16, COCH, ANXA4, HSPH1, PSME2, MYO1B, PAM, H1-3, NR1D1, ARID5B, RAMP1, CCN1, TEF, CDKN1A, BTG2, LUM, MT-ND6, VCAN, OTUD1, TXNIP, NR2F2, C1S, AREG, MT-ND4, LRP1, NR4A2, CHRDL1, SLC2A3, RHOB, IGFBP7, ID3, THSD4, DDX3Y, IER5L, FOS, TWSG1, LHFPL6, MT-CYB, SGCZ, MATN2, CD44, IRF9, AMOTL2, ZFHX3, NAALADL2, MAMDC2, BMPER, CRY1, MT-CO1, LAYN, NDNF, GADD45B, THBS1, TMEM179B, MDK, STAT1, TMEM59L, PHLDA1, CCNH, TUBB, TMEM100, DEFB1, IFI6, RARRES1, FN1, LURAP1L, EEF1G, SOD2, ARSB, SPARC, IGFBP5, MYL9, TGM2, ENPP2, SOX4, MT1X, ELL2, DDIT4, SOCS3, ROBO2, STAT3, HACD4, FOXP2, F2R, FIBIN, GDF10, TNFSF10, NID1, RAB6B, ADH1B, FILIP1L, LMOD1, B2M, C7, COL1A1, PIK3R1, MICB, RPL6, ITGA1, CFD, H1-4, LTBP1, ASPN, EIF4G2, MT-ATP6, SLPI, PRKAR2B, SERPINF1, SFTPA1, FST, S100A4, NET1, SLC4A4, CCL2, TSC22D1, NDN, THY1, CDK2AP1, MAN1A1, CCN2, COL3A1, MT2A, TSC22D3, AGPAT5, APOE, PSME1, POSTN, IGF2, PLAAT3

Column: ppat.1012456.s006.xlsx-Neurtrophils-Unnamed_0
Genes (586): WLS, PSEN1, NPL, COXFA4L3, PLK3, SEC14L1, UBE2B, UPF2, PSMB9, NCF4, TKT, GAPVD1, EHD1, PHACTR1, TRANK1, GLRX, APBB1IP, HIVEP1, WDFY3, IQGAP1, ARF4, TNFAIP6, TPR, ARGLU1, MYL6, NFKBIA, TINF2, EAF1, TNFSF13B, OSM, GATAD2B, KDM6B, CRISPLD2, ARFGAP3, IL10RA, FBXL5, SAMD9, PLAC8, MT-CO3, MDM4, ZNFX1, MT-CO2, OAZ1, RPS8, LONRF3, SAMSN1, OSBPL11, HSPA8, DAPK1, RFLNB, ABCA1, PTPRE, GALNT11, RNF24, FAR2, AP2B1, PRPF31, MBOAT7, TNFRSF1A, RCSD1, RNF213, RNF149, IFI27, ATP13A3, AKAP13, TNIP1, ITGAM, RASSF3, IL1R1, ZNF609, TGFBR1, CD37, PRKAR1A, UBR4, GLUL, FGR, SELPLG, CYLD, USP34, SCAMP5, MAP4K4, RPLP1, OSTM1, CTSD, IVNS1ABP, PLEK, WFS1, KIFBP, S100A4, DNAJB1, PGS1, ISG15, EVI2B, GAPDH, ELOA, ZFC3H1, NFKBID, DIP2A, DUSP5, RAB21, MARCKS, RNF167, STK17B, GBP3, CIMAP1B, MIDN, PDE4B, GRN, GSAP, SEMA4A, RPS9, LRRK2, ACAP2, TLR4, TPK1, RELL1, SMIM29, RPLP2, FGD4, LSP1, MMP9, CHD2, WDR26, IL1RAP, TNRC6B, IRAK2, ZHX2, NUDT3, LIMK2, ALPK1, ACTG1, SRRM2, RPS13, HSH2D, RPL32, ELL, PITPNA, DGAT2, IL1R2, ADAM19, ATP5F1E, H2AC20, SQSTM1, ADIRF, IFIT3, ACSL1, DUSP1, HNRNPC, IGF2R, ITCH, AMZ2, STAT5B, PAFAH1B1, RPL13A, LAT2, HPGD, BTG1, RDH5, EPSTI1, ZFYVE26, P2RY8, TEKT2, CYTH4, CASP3, ATP9B, KAT6A, PREX1, SIK3, RAP1B, ATP6V1C1, CDKN1B, NFE2, ADK, MYD88, FNBP1, ARHGAP26, ARHGAP45, ZFP36, ADGRE5, STAT3, RAC2, UIMC1, CD59, SLC25A51, SGMS1, ELMO1, NFIL3, GALNT1, RPL35A, LMNB1, IRF7, ACTB, NAIP, DGKG, TRPM7, GNAQ, SCAMP2, CFLAR, MT-CYB, UPP1, TXNRD1, LCP2, FGD3, NDUFA2, ETF1, NINJ1, RPS26, DENND3, GNB1, LITAF, APLP2, LPCAT1, ZC3HAV1, SIGLEC5, CYSTM1, CCRL2, GPR132, TAGLN2, CD14, IFNGR1, CCND3, FRY, RPSA, DAW1, RAB11A, MT-ND4L, COTL1, TSPAN32, STAU1, ATXN7, CD74, GAB2, GK5, PDZD8, RILPL2, BRD4, ADGRE2, XPO6, RAB32, ZNF506, USP36, MID1IP1, SLC12A6, LENG8, ATXN1, DNAJB6, GCA, SAT1, DNTTIP2, XRCC5, ST3GAL4, ATF6, MX1, IFIT1, YWHAB, ISG20, SLC29A1, NFKB1, RPL38, CSRNP1, MICU1, PELI1, IL4R, UBR2, ROMO1, CSF3R, CD164, TRIP12, ETS2, RIGI, WAC, PSMB8, PVRIG, RAPGEF1, TGFBR2, TUBA4A, RPL15, SERPINB1, FOXN3, ZFP36L1, CLINT1, SLA, ARSG, GSK3A, PPP1R15A, LPGAT1, VAV1, PTPN1, JUNB, PFN1, CERS6, KMT2C, GCN1, PIAS1, MAML2, AZIN1, ST6GALNAC2, LDHA, S100A12, CELSR1, FXYD5, CTBP2, MEFV, PGLYRP1, C3AR1, HMOX2, ELL2, ANO10, IL6R, RNASE1, ZFAND3, JMJD1C, AGK, WDFY2, ADD3, RIPOR2, SLC43A2, ALCAM, SERPINE2, MIA2, REEP5, NBN, RAB7A, SPG11, MAP2K3, MTMR3, CAMP, ZSWIM6, TCP11L2, FNDC3B, MTMR14, NRDC, FGL2, BCAS3, IQSEC1, ZC3H10, CD300A, APOBEC3A, REL, BABAM2, MYH9, PDCD5, BRAF, KMT2E, RAB6A, TBXAS1, GPR137B, TBC1D15, KDM6A, RAD51B, ANTXR2, MZT2B, SSH2, S100A10, NDEL1, STAMBPL1, IFIT2, SAMD9L, TMEM50A, KCTD12, SUSD6, DACH1, RGS2, HCK, LFNG, CIRSR, LYN, NT5DC1, DGCR2, DYNC1I1, CLIC1, NADK, SOCS3, BST2, ZC3H12A, PTPRC, TNFAIP3, SMIM14, MCTP2, CLEC4E, MAML3, CCNI, HERC5, CEP85, JUN, SNX10, PADI4, MSN, IFI16, TMEM127, ARID4B, MAP2K2, CSF2RB, H2AZ1, CD46, GMFG, SARAF, LYST, N4BP1, HIF1A, SYN2, LMTK1, LAMP2, MMP25, PLEKHJ1, EIF4H, RBKS, MDM2, FERMT3, IFNGR2, ANKRD17, NHERF1, RPS24, PYCARD, CEP120, STMP1, NABP1, CD44, DOCK11, PRMT9, MARCHF7, PIK3AP1, PELI2, ASF1B, CD82, RPL37A, LIMD2, SLC31A2, RAB11FIP1, IFNAR2, ATP6V0A1, G0S2, INPP5D, DENND5A, SHCBP1, MGAM, CMIP, PRR13, SLC16A3, COX8A, TNFRSF1B, FAU, CTSA, IDO1, MEPCE, YBX1, NAPA, NDRG1, PFKFB3, GPR65, ARHGEF2, PLEKHB2, TMA7, ARHGAP15, COX6B1, ZEB2, C5AR1, S100A6, DIP2B, RALBP1, CREM, TANK, CXCR4, GSTP1, FOS, CDC42SE2, KLF6, CYRIA, TRIM22, RPL5, COX4I1, RPL12, WBP1L, SNX9, AGER, FBP1, CMTM6, WTAP, SENP2, KCNAB2, CYBA, FLOT1, HSD17B4, NBR1, IRF9, TAGAP, RNASET2, IKBIP, UBB, RAB24, PARP14, OSBPL8, IRF1, RPL18, SERINC1, BAZ1A, CCL4L1, YPEL3, ANKRD11, ENO1, S100A8, TSG101, GBP7, ARID5A, TMSB10, CSNK1A1, ITGA5, RPL23, ITGB2, SNX2, FKBP1A, CALM3, RPS29, CNPY3, CPD, MX2, SOD2, PTAFR, PNPLA2, BRI3, UBA52, SAFB, DOCK5, XYLT1, STAT1, MAP1LC3B, ADAM8, GNG5, BACH2, PPP1R10, DSTN, OXSR1, PIK3R5, BRK1, SHISA5, NIBAN1, TAF10, TBC1D24, ARHGEF6, HEXIM1, NDUFA1, PHIP, RPS14, RNF19B, EYA3, IL1RN, EEF1B2, SDCBP, MAP3K8, IFI6, NLRC5, CERK, STAT2, IL1B, CTSZ, ACSL4, GABARAP, PSME1, RPL39, KATNBL1, SCAND1, CSNK1G3, TOP1, PRRC2C, RPS20, APBB2, ATP2B1, BCL3, LGALS3, UQCRQ, SP100, GADD45B, IER3, EZR, VPS37B, ZNF292, HBP1, UBAP1, DENND4A, MXD1, RPS7, CXCR2, CD53, ARHGAP24, FARS2, IFNAR1

Column: ppat.1012456.s006.xlsx-NK_cells-Unnamed_0
Genes (91): MT-CO3, CDK17, IFI27, RPL7, RGS16, ALOX5AP, CLEC12A, ZFP36L1, PCED1B, PIGT, MT-CYB, MT-ATP8, PLAC8, NCOR2, ITM2A, RPL13A, MYO1E, PRKX, HSP90AA1, RPS9, APOL2, RPL9, MT-ATP6, MT-CO1, RPS2, ADGRE5, AFAP1L2, METRNL, RAPGEF2, MT-ND2, MOB4, GZMA, ERN1, COXFA4L3, FUOM, MT-ND4, FABP5, DENND4A, RPS17, RPS3, CD96, OLFM1, CD83, NR4A1, CRTAM, ACOT7, FCRL6, COX7C, DUSP5, HCST, PARP8, BTG2, NR4A2, HSPH1, TOX2, GPR65, RAB37, DNAJB1, ARHGAP32, JUNB, RPL22L1, CTSW, IFNAR2, CST7, RPL37A, RPS20, MICOS13, SERPINA1, ZYX, CD44, ADGRE2, SIGLEC6, CD74, ASL, RPSA, CLNK, FKBP5, HSPD1, RARRES1, ABLIM1, MT-CO2, MT-ND4L, IFI6, ID2, EIF3G, MT-ND6, MTSS1, NFKBIA, LITAF, IFI27L2, RPS6KA2

Column: ppat.1012456.s006.xlsx-Non-classical_Monocytes-Unnamed_0
Genes (272): PINK1, MT1E, SPTBN1, MT-CYB, CAT, MAFB, METRNL, APOL2, SERPINB9, GNG2, FUOM, RPL22L1, EPSTI1, SSH2, SUCNR1, OGFRL1, ATP6V0A1, TFPI, POGK, SERP1, ITGB1, PTP4A3, AIM2, IFIT1, IRF7, MT-CO2, PPP1R15A, FMNL2, ZNF703, PLAUR, NR4A2, OSBPL8, SCN2A, IPMK, HPGD, LIG1, CEBPD, EIF4G2, CTSD, MX2, PLP2, METTL21A, RHOB, LGALS3BP, NFIL3, B2M, TUBB2B, FCN3, CALCRL, MT-ATP6, MT-ATP8, STX11, ARHGAP32, PLK2, RNASE6, ACTR2, PLAAT4, RNF213, CDKN1B, VSTM1, H1-3, PREX1, CD74, C1QB, KCNMA1, OXSR1, IFI27L2, PDCD4, JUNB, PALM2AKAP2, SLC36A4, FYN, ARL5B, PLAC8, MT-ND4L, SLA, TNFSF10, ISG20, AKIRIN2, ARID5A, FAM53B, AK3, RPIA, NDRG2, FNIP2, PTPRE, TPM4, ACE, MT-ND4, BCL2A1, VMO1, STAT1, CD4, RUNX3, ARHGDIB, TGFBR2, SREK1, DHRS7, IDH3G, RPL37A, HSPB1, IFIT2, IL1B, ISG15, LGALS3, DDX3X, BMPR2, OSM, MYH9, CETP, BNIP3L, VAMP5, SLC2A3, SLC37A2, C3AR1, VCAN, EIF4E3, EGR1, IRF9, MAP4K4, RNASE1, PLEK, CASP4, ETS1, IRF1, PLD4, HSPH1, HSPD1, SYK, C5AR1, USPL1, RPS27L, TIMP1, PFN1, RAB32, SIGLEC6, PRPF38B, CEBPB, OTUD1, RNF19B, FLVCR2, RPS2, CKS2, MINDY4, SYN2, TRAM1, IL21R, RPL9, MED13L, PTPN18, FYB1, HMOX1, CST3, PRDX6, DSE, RAMP3, MX1, GLUL, MOB4, BAG3, NAGA, MBP, GIMAP6, MT-ND6, BCAP29, VWF, RGS2, IFI6, MGP, ADGRE1, TAGLN2, PZP, CDKN1C, KCTD12, LPL, KMO, RNASEH2B, PSMB8, ELF1, GSTM4, CAV1, PSMB9, CDKN1A, ATP6V1E1, NFKB1, AREG, RPL13A, DDIT4, IDO1, LAP3, ATP13A3, RGS9, UBE2L6, PSME2, GBP3, RARA, MPEG1, SLC25A37, FAM107B, G0S2, GPR65, LILRA3, MYD88, OASL, IRF2BP2, C1QC, NR3C1, PTPN1, ATF3, FAM110A, ITPK1, APOL6, IFI27, NAIP, PSMD9, ADGRE2, TNFRSF10A, PDCD5, H2AC20, SH3BP5, LIMS1, LILRA2, SLC1A5, MINDY3, LSM8, SUCO, ETS2, SNRK, FCN1, FOSB, JUN, SLC11A1, PLAAT3, ICAM2, ALPK1, RPS20, ANKRD33B, DST, CIMAP1B, KYNU, ZFAND5, DNAJB1, BOD1L1, SERPINA1, CYTIP, EPAS1, GFPT2, ARHGAP29, SCARB2, MT-CO1, NCAPH, SPTLC2, PEBP1, DNAJA1, LPP, TNFSF12, COXFA4L3, SUN2, LY86, NRIP1, SLX1A, GIMAP4, PSME1, CXCL10, CAMLG, NAPA, MT1X, PLVAP, RNF181, SP140, CFD, NABP1

Column: ppat.1012456.s006.xlsx-pDC-Unnamed_0
Genes (615): CHST11, CCDC186, RAB30, KCNK1, COMT, CSF2RB, PSME1, TP53I13, NGLY1, BANK1, PLD4, MARCKSL1, DLG1, RUVBL2, SORBS3, PSMB9, MYO1D, DRAXIN, ARAP2, PPP1R15A, KDELR2, MT-ND4, MYDGF, DNAJB1, BTG2, RGS10, SETBP1, NDUFB5, MTMR9, JMJD1C, HES1, IFI30, FRMD4B, TRA2B, COTL1, TAGAP, ADGRL2, TGFBR3, LRRC26, NFKBID, JARID2, PRR13, DUSP5, IGFBP7, HSPD1, IFI27L2, TNRC6B, LAMTOR2, KLHL2, DDX27, SYNGAP1, LILRB4, BRD7, SIT1, JUNB, LANCL2, ARCN1, IMPA2, ZC3HAV1, MAPK1, LYN, CA5A, RNF5, PTPRA, RFLNB, NCF1, NAPSA, NR3C1, LEPROT, FAM168B, MED25, PKIB, IGSF8, PDCL, MOB4, TGFBR2, HSP90AA1, CHID1, PLCD1, CST7, RNASE1, SHFL, NBR1, SSR3, PACRGL, RASA3, CNOT1, FLOT1, RNF213, METRNL, KIFC1, DNAJB4, RPS2, PCDHGB5, NFKB1, HSPH1, SCT, GPSM3, ISCA1, ST3GAL4, SULF2, CRIP1, ANKRD13A, PAG1, PTPN6, FUOM, IRF9, UCP2, TNFSF13B, ARHGAP24, PRMT9, PFKFB3, SLC25A6, PRKD1, RAB31, IRF1, SNAI1, XRN1, DDX3Y, COXFA4L3, HSPA8, SCAPER, IFI44, UBR1, CPED1, SMAD3, NR4A1, MT-ND5, FAM107B, STAT1, MPPED2, ARID5A, CMIP, RALGPS1, YIF1B, PTPRJ, IL1R1, SRPK3, MBD5, CPNE1, TIMP3, PSMB2, NAGA, SIPA1L2, TGFBR1, CNOT10, NUB1, CD74, MRPS6, LARGE1, ARHGAP15, ACTN4, METTL16, IFIT2, RPS4Y1, RCSD1, USP6NL, CD38, PRDX6, IFI16, MT1X, RREB1, CR1, HEXB, FGD2, CD44, DNAJA4, FARP2, H2BC12, MRFAP1, MZB1, TUBA4A, LAP3, BCL6, PLAUR, CNN3, ESYT1, IFI44L, LAMTOR1, RPL37A, PXK, INTS6, S100A6, UNC93B1, MICB, PTP4A1, SLC2A3, RAI1, RAPGEF1, MMP25, SSBP4, FCER1G, CFD, CYB5A, CALCRL, TGFBI, SART1, CSTB, SH3KBP1, KIAA0930, PIK3R5, TOM1, POR, ABCC1, PCSK1N, SLC25A44, TOMM7, CDKN1C, RAMP2, TMEM268, LAG3, SKIC3, CAPG, SCAF11, MORC3, RNASET2, FBXO34, NRP2, RHOU, ZNF627, RAB5C, MTERF1, SAMD9L, RAB11FIP4, HPS3, DENND4A, FAF1, JAML, ATF5, ECHDC1, APBB3, HSD17B11, PPM1B, ARL5B, SMYD3, SLC35E1, ANKRD13C, PNPLA8, DSC3, EPB41L3, SSR4, MALT1, NEDD9, RGS16, GALC, SURF2, EBF4, SRSF2, AP2A2, CREB3L2, IL2RA, ZYX, CFDP1, MYO6, UBAC2, RHOG, RSL24D1, LSM2, TRAF1, PML, TMEM192, CIMAP1B, EIF3G, EAF2, NPC2, NFU1, GRN, NMB, TRDMT1, LNX2, S100A13, MLLT1, CHMP4B, RMDN3, LIN54, RPS18, AHCY, FCRLA, RDH5, NSUN6, GEM, RPS20, JUN, SWAP70, RRP1B, ADCY3, UFL1, LAT2, CXCL16, B2M, RBM33, ERN1, TSPAN13, CCNH, CABYR, CHORDC1, STK17A, PI4K2B, VLDLR, AREG, KCTD5, PSMB10, MAD2L2, RARRES1, ARL6IP6, HMG20B, ACSL1, UBE2S, ANXA4, IL15RA, MED8, VDAC3, EIF3J, TMEM131, IGF1, VPS33A, PLXND1, RRAS, DCN, DDX60, BHLHE40, STK38L, ANKRD28, PGAM1, TNFSF12, PDCD5, FNDC3B, RASSF2, ARID4A, IFNAR2, UST, TAOK3, LMNA, IFNGR2, PTPRK, ADRB3, GPX1, KLF6, EGFL7, CCT4, ATP5F1C, CLCN7, MFSD12, UBE2L6, PLAC8, IER3, ANKRD17, NXF1, MPST, OXSR1, UXS1, EIF2AK3, CHRNE, TBC1D5, ZNF267, MANF, ISG20, EGLN3, MX2, RSRC1, PROS1, KLF3, CELF2, HSH2D, ENTREP2, ELF1, OTUD1, ARHGEF7, PSMD2, FGR, ZNF331, SRP72, RPL6, RPL9, LSM14A, BANP, CASP1, GADD45A, CCR7, ADRB1, SLC7A5, PANX1, HSP90B1, EIF1AY, WDFY2, TAF9, MPEG1, HELB, RPS4Y2, GPR183, SLC29A1, MX1, TCERG1, LONP2, ANKRD10, CACNB4, MEF2C, MT-ND6, HSPB1, CHD6, CELA2B, PPP4R1, GNL3, ITGA4, CD52, RPL23A, TUBB2B, PICALM, P2RY8, INSM1, EPSTI1, S100A4, GFPT1, MYLIP, EGR1, PECR, PTEN, SLC38A1, FXYD5, IFI27, DCTN4, TBC1D1, PLEKHG2, WDR1, NPPC, CHD4, EVI2B, DDX46, ADA, CD320, FCHSD2, HYI, BST2, NFATC1, BRD9, IKZF2, VRK2, SERPINB9, WDR74, ZNFX1, EXT1, CIAO2A, SORT1, SMDT1, PLA2G2D, CYRIA, NSUN2, BCL3, CASS4, NFX1, EIF4EBP1, TBC1D8, TM7SF3, ATRX, TMC6, NGFR, TAX1BP3, TSC22D1, GPHN, PECAM1, IL7R, SP110, IFI6, ZFP36L1, TEX14, MRPL40, TNNI2, DDOST, HERC5, RBBP6, RPRD2, BID, CD79A, MVP, TIPARP, H2AX, CCL4L1, FOXRED1, NDUFB11, ARHGAP31, ZBTB21, RNF38, GNAL, ANXA11, MT-CO3, PCSK6, RABAC1, DERL3, ZFR, YTHDC2, SOCS1, LILRA3, PTCRA, PSMF1, MICAL1, ZNF37A, BLK, TBC1D9, OAS2, DNPH1, RGS2, COMMD10, VMO1, ROBO2, JAG2, PHF1, HCLS1, ZFP36L2, H2AZ1, PM20D2, FBXW7, AP3S1, RESF1, PDIA3, ZNF268, POLR3E, SLC44A2, TSPYL2, ARRDC3, SKIL, GZMB, JCHAIN, UTY, DDX60L, NR4A3, TMC7, LAMTOR5, SLC39A10, EZR, PELI1, EMP3, DUSP2, TYROBP, EXOC2, KIAA0040, USP25, VWA8, MYCBP2, FAM162A, TMEM51, ALOX5AP, CCL24, RAB27B, RAMP3, KCNA5, USP36, VAMP5, HPGD, CKLF, SAT1, ULK1, ABLIM1, PHF11, SOCS3, PCIF1, XBP1, RPS4X, MRPS21, KARS1, SPN, SVBP, RILPL2, ADTRP, ISG15, SUCO, UBE2Q1, EDEM1, KIF13B, FCN3, SH3BP5, CYFIP2, NDUFB2, PPP1R10, XAF1, UGCG, CD8A, CLDN5, OGFR, TNFSF10, MBP, ADPGK, WDR13, NEGR1, DDX24, CDH23, CIB2, SEPTIN11, KLF4, CORO1C, BAZ2B, JMY, TAGLN2, SEL1L3, SEPHS2, NAPA, NANS, PSMB8, ZRANB2, SRGN, OASL, TST, ELL2, TBC1D22A, RELL1, PSMA2, GADD45B, PSME2, THOC2, UGP2, SLAMF7, SERP1, SP100, G3BP1, ENO1, HS2ST1

Column: ppat.1012456.s006.xlsx-Pericyte-Unnamed_0
Genes (241): PDLIM3, RARRES1, TF, SORBS1, ARID5A, GSTK1, NR4A2, FAM162B, PARD3, NRIP1, CDH6, PMP22, SLIT3, DAPK2, USP36, APOLD1, PECAM1, INPP5A, TXNIP, MT-ND4L, EGFL7, RGS6, RAPGEF1, RASL11A, TUBB2B, CCN4, HACD4, AGTR1, RAMP3, COL8A1, BTN3A3, RBMS3, PRELP, TNC, MX1, TCF21, RIGI, SELENBP1, NBEA, GBP3, ABI3BP, ZC3H10, BMPR2, POSTN, GUCY1A2, MT-CO1, MT-ATP8, NCKAP5, CCNH, TRPC6, HES1, THY1, CTDSPL, PLPP1, MT2A, THBS1, ARHGDIB, ARRDC3, MRGPRF, IGFBP6, CHST1, KIAA0040, SPRY1, NPY, MAFF, RPS9, POPDC2, ERBB4, MT-ND2, CA2, CALCRL, PLA2G2A, PELI2, JUND, APOE, NT5DC2, IFI6, SFTPA1, RGN, RNASE1, BTG2, HELB, KTN1, JUNB, SERPING1, DBI, BHLHE40, FRAS1, STAT1, ADH1B, NAA38, ACAD10, TCIM, MGP, SEMA5A, COL6A1, GSN, KALRN, BST2, CAMK1D, RPL37A, SGCD, EFEMP1, ASPH, PRR16, SEPTIN11, AHDC1, RGCC, SIGLEC6, CPE, SPTBN1, ACKR3, HSPH1, ID3, OTUD1, CRIP1, EPDR1, DUSP5, COXFA4L2, CFD, CFH, UCHL1, HMGN3, PSME1, PSMB9, PPDPF, CLU, C11orf96, MT-CO2, PCDH18, MT1X, SOD3, COX7C, FGF1, PDE3A, B2M, RPS20, C1QTNF5, KLF6, RPS12, ATP11A, ADAMTS1, IRF9, MACF1, DAB2, CLEC14A, PTPN4, ETS1, JUN, PDGFA, BCHE, RGS16, EXT1, FST, MAML3, STMN1, EDIL3, ATP5F1E, LGALS3BP, IFIT1, CAT, SOX4, FOSB, ECRG4, NAPA, SFRP2, APOL2, PTGDS, BAG3, NME3, IGFBP2, INPP4B, ADAM33, MEST, PSMB8, IER5L, MT-ATP6, PABPC1, GPC5, PLAAT3, MATN2, CACNB2, HEYL, MFAP2, ADGRD1, CARD11, TDO2, MFAP4, RPL3, ACTA2, CCN1, TBX2, ZNF331, PHLDA1, HES4, YJEFN3, SFTPC, EIF4G2, BTN2A2, MT-ND6, BTG1, CTSD, NR4A1, QSOX1, MICB, HPGD, SLC22A3, GADD45A, ARHGAP10, C1QTNF1, ANXA1, MT-ND4, TNFRSF12A, RPS18, TNFAIP3, RERGL, ELL2, MAP3K5, UBALD1, ADGRA2, ST7, NR4A3, MDK, UNC5C, SRSF5, HIPK1, TGM2, FMOD, ZFP36, VWF, PTEN, AP2B1, NFIL3, GPX3, MRC2, SEMA3D, ABR, LPL, C1R, MYH10, ZDHHC1
